Paper: PMC12211463
Gene lists read by software from the paper's tables and supplementary files (Rummagene). Names were converted to human gene symbols, whatever the organism studied; row order is not kept.

Column: 12885_2025_Article_14430.nxml-Table_3-Biomarker
Genes (5): IL4, IL6, IL10, BDNF, IL2
